Paper: PMC10972597
Gene lists read by software from the paper's tables and supplementary files (Rummagene). Names were converted to human gene symbols, whatever the organism studied; row order is not kept.

Column: jciinsight-9-170961-s045.xlsx-Supplemental_Figure_8-FT237
Genes (30): ARC BMAL1 CALCA CCN5 CD177 CEMIP CXCL12 DBP DISP3 EPHA5 FGB FGG GAPDH GNLY HDAC9 HSPA6 KCNK15 LINGO3 LONRF3 LRRC4 NFE2 NIPAL4 NPTX1 PDE3A PER3 PLIN1 PTPRN RHCG UPK1B WNT16
